Source: Rummagene, which extracts columns of genes from supplementary tables. Genes are given as human symbols even where the study used another organism, and not in the table's order.

Genes (6): IGF1R, ITPR1, NDP, NRXN1, SHANK3, SOX5
Column: 10519_2018_9902_MOESM2_ESM.xlsx-AdditionalFile2-DD_genes_from_DDD_2017
Caption: Additional file 2 Pathogenic CNVs and variants of unknown significance (VOUS) likely pathogenic (pVOUS): summary of data from literature (Coe et al., 2014 and DDD 2017) as well as public databases. (Pat Id) Patient identification; (chr) chromosome; (bp) base pair; (ISCN 2016) International System for Human Cytogenetic Nomenclature edited in 2016; (CNV) Copy number variant; (DD) Developmental delay (XLSX 34 KB)

Paper: PMC6028865
